Paper: PMC5684356
Gene lists read by software from the paper's tables and supplementary files (Rummagene). Names were converted to human gene symbols, whatever the organism studied; row order is not kept.

Column: 41467_2017_1525_MOESM6_ESM.xls-MGAT3-gene_annot
Caption: involved in IgG glycosylation. The complete GWAS results can be found in Supplementary Data **3**  Supplementary Data 3
Genes (6): CACNA1I, MGAT3, MIEF1, RPS19BP1, SYNGR1, TAB1
